Paper: PMC8483867
Source: Rummagene, which extracts columns of genes from supplementary tables. Genes are given as human symbols even where the study used another organism, and not in the table's order.

Column: medi-100-e27374.nxml--Gene_symbol
Caption: PFKP, PLAUR, and SERPINE1 that showed potential as independent predictors for ccRCC prognosis (Table **2**)  Prognostic-related genes via the multivariate Cox regression analysisANKZF1ETS1FBP1PFKPPLAURSERPINE1
Genes (6): ANKZF1, ETS1, FBP1, PFKP, PLAUR, SERPINE1
